Source: Rummagene, which extracts columns of genes from supplementary tables. Genes are given as human symbols even where the study used another organism, and not in the table's order.

Genes (761): AAMDC, ABCC9, ABI1, ABL2, ACADS, ACER2, ACOX2, ACSL3, ADAM15, ADAMTS13, ADM2, AFF3, AFTPH, AGAP1, AIFM2, AKR1B1, ALOX15, ALS2CL, ALX3, AMIGO1, AMOT, AMOTL1, AMT, AMZ1, ANGEL2, ANKRD10, ANKRD11, ANLN, ANP32E, ANTKMT, AP5Z1, APC2, API5, APOL4, AQP1, ARAP1, ARFRP1, ARHGAP30, ARHGAP45, ARSB, ASCL2, ASNS, ASTN2, ATF7IP2, ATOX1, ATP11C, ATP2C1, ATP5MF, ATP5MG, ATPSCKMT, ATXN1, ATXN2L, AURKA, AUTS2, AVIL, BACE1, BAIAP2L2, BANF1, BBC3, BCAR1, BCL2L1, BCL6, BEST1, BEST4, BEX2, BICD2, BIRC3, BMP4, BMP8A, BMPR1B, BNIP3, BRCA1, BRD4, BRI3, BRPF1, BRWD1, BTBD18, BTBD9, BTRC, C10orf88, C16orf95, C18orf32, C1orf122, C1orf167, C4orf46, C6orf132, CABLES1, CACFD1, CACNA1F, CACNA1H, CALHM2, CAMK2B, CAMK2D, CAPN2, CARF, CATSPERG, CBFA2T3, CBLL1, CBS, CBX4, CBY1, CCDC120, CCDC138, CCDC144A, CCDC154, CCDC51, CCDC7, CCDC85A, CCDC90B, CCL2, CCL20, CCM2, CCT6B, CD164, CD44, CD5, CD72, CD8A, CDC25B, CDC25C, CDK14, CDK2, CDK2AP1, CDKN1A, CDKN2B, CDKN3, CEBPB, CEBPG, CFAP126, CFAP20, CFAP298, CGRRF1, CHAC1, CHCHD5, CHCHD7, CHRAC1, CHRND, CIT, CITED1, CIZ1, CKAP2, CLCN7, CLDN3, CLHC1, CLIP3, CLMN, CLMP, CLTRN, CMTM7, CNFN, COL5A1, COL6A2, COL7A1, COMMD3-BMI1, COMMD8, COX11, COX20, CPAMD8, CPEB2, CPSF6, CREB3L2, CREB3L4, CREBRF, CSTPP1, CT45A5, CTIF, CTPS2, CXCR5, CYP2E1, DCAKD, DDIT3, DDX28, DET1, DFFB, DGLUCY, DGUOK, DHRS12, DHX37, DLG2, DMAC2L, DNAAF2, DNAH1, DNAJB12, DNAJC18, DNAJC27, DNHD1, DNM1, DPY19L3, DSN1, DUX4, E2F7, ECI1, EID3, EIF2AK2, EIF3CL, EIF4E2, EIF4EBP2, ELK1, ELK4, ELOC, ELOVL6, EME1, EMILIN3, EPPK1, ERBB4, ERVH48-1, EXD3, EXO1, EXOSC9, FAM111B, FAM222B, FAM24B, FAR2, FBXL16, FBXL17, FBXO5, FLRT1, FMO4, FN1, FOXD4L5, FOXH1, FOXK1, FOXN3, FOXP1, FOXP2, FOXP3, FOXP4, FPGT, FREM2, GANAB, GAS6, GATA3, GATA6, GATAD2A, GDF15, GGACT, GINS2, GLRX3, GMNN, GNG10, GNG7, GOLGA3, GOLGA6L4, GOLGA8B, GPCPD1, GPER1, GPM6B, GPR132, GPRASP2, GPT2, GRB10, GRIN1, GSE1, GSG1, GTF2A2, H2BC9, H3C7, H4C4, HAUS8, HEATR4, HELQ, HERPUD1, HLF, HMMR, HNRNPH1, HNRNPR, HOXC4, HOXC8, HR, HSD17B14, HSF4, HSPA6, IDI2, IFI44, IFIT1, IFIT3, IFITM1, IFITM2, IFITM3, IFT27, IKZF2, IL15, IL17RC, IL18, IL1RAP, IQCN, IRS2, IRX2, ISG15, ISY1-RAB43, JDP2, JKAMP, JMY, JPH3, KANK3, KANSL3, KAZN, KCNAB1, KCNC3, KCNE4, KCNF1, KCNIP2, KCNQ4, KDM6B, KIAA0825, KIF23, KIFC3, KLHDC10, KLK8, KLRD1, KMT2D, KNDC1, KPNA2, KRCC1, KRT86, L3MBTL1, LDHA, LEF1, LHFPL5, LHFPL6, LIMK2, LIMS2, LINGO3, LOX, LOXL1, LPP, LPXN, LRG1, LRP8, LRRC4, LRRC46, LRRC75A, LRRC8D, LSM3, LTBP2, LYRM9, MAB21L2, MACC1, MAML2, MAN2C1, MAP3K10, MAP3K15, MAP4K3, MAP7D1, MAPK3, MAPK7, MARCKS, MATCAP2, MBD6, MBP, MC1R, MCC, MCCC1, MCRIP1, MDM4, MED6, MEF2D, MEIOB, MEIS2, MELK, MET, METTL21A, METTL26, MEX3D, MFSD2A, MGAT4B, MGME1, MGP, MGST2, MICAL3, MIER1, MNMIP1, MNT, MOB2, MORF4L1, MPST, MPV17, MRFAP1, MROH1, MSRB3, MTHFD1L, MTHFSD, MTMR7, MUC1, MVB12B, MVP, MX1, MXRA7, MYCBP, MYCL, MYO15B, NAA30, NABP1, NANOS1, NASP, NCEH1, NCOR2, NDUFS6, NEK6, NFAT5, NFE2L3, NFIC, NFIX, NHLRC1, NHLRC3, NHSL3, NIBAN2, NINL, NIPA2, NKPD1, NKX3-1, NLRC3, NLRP1, NME1-NME2, NOLC1, NOXO1, NPHP1, NPIPB11, NPIPB3, NPIPB4, NPIPB5, NPIPB9, NR2E3, NUPR1, NUSAP1, NUTM2A, NUTM2B, NUTM2D, NUTM2G, OAS1, OAS2, OAS3, OBSCN, ODF2L, OGFOD3, OPHN1, OPLAH, ORC1, ORC4, P2RX5, P2RY11, PABIR1, PAFAH1B2, PAQR4, PAQR6, PARP15, PARP9, PCDHA2, PCDHA7, PCDHB11, PCDHGA8, PCDHGB2, PCDHGB6, PCDHGC4, PCDHGC5, PCK2, PCLAF, PCLO, PCP4, PDZRN3, PEAK3, PEDS1, PER3, PET117, PFKFB2, PFN1, PFN2, PGM1, PHACTR2, PHF14, PHF3, PHKG1, PIK3R3, PITX1, PKP4, PLA2G12A, PLCE1, PLEC, PLEKHG4, PLIN5, PLXNC1, PMF1-BGLAP, PNPLA7, POC1B, POC5, POLE3, POLR2K, POM121, PPARGC1B, PPIL6, PPP1R9A, PPP2R1B, PPP4R3C, PRELID2, PREX1, PRICKLE2, PRIM1, PRMT2, PROB1, PROX2, PRSS12, PRSS23, PSAT1, PTAFR, PTBP3, PTGER3, PTGR2, PTPN21, PUS1, PVRIG, PWWP2B, RABEP2, RABL2B, RAC3, RADX, RANBP3, RAP1A, RAPH1, RARG, RASGRP1, RBAK, RCAN1, REEP3, RFTN1, RGPD8, RHNO1, RIN2, RIOX2, RIPK2, RNF112, RNF224, RORC, RPAIN, RPL28, RPL9, RPS21, RPS28, RRAGB, RREB1, RTN4, RWDD1, S100A11, S100A8, SAMD4A, SCHIP1, SCNN1D, SCX, SDC1, SEC31A, SERPINF1, SESN2, SESTD1, SETBP1, SEZ6L2, SFPQ, SGO1, SH3BP2, SHANK2, SHISA9, SHTN1, SKI, SLAMF9, SLC25A39, SLC26A6, SLC29A1, SLC33A1, SLC37A2, SLC39A11, SLC39A14, SLC39A4, SLC4A11, SLC4A5, SLC6A9, SLC7A1, SLC7A11, SLC9A4, SLIT2, SLPI, SMAD7, SMARCA4, SMC2, SMC4, SMIM5, SNCG, SNRPD1, SNX21, SORBS2, SOX9, SPATA17, SPATA31G1, SPATA31H1, SPATC1, SPDYE1, SPDYE2B, SPDYE3, SPDYE5, SPDYE6, SPDYE8, SPIN2A, SPRN, SREK1, SRSF8, SSBP4, STARD13, STEAP3, STIL, STK17A, STK40, STMN3, STON1, SULF1, SUMO1, SUSD4, SYN1, SYNC, SYT15, SYTL3, TAX1BP3, TBC1D19, TBC1D32, TBL1X, TCEA1, TCEANC, TCF3, TCF7L1, TCF7L2, TECPR2, TEKT4, TENM1, TESMIN, TEX19, TFAP2A, TGIF2, TGOLN2, THBS3, THNSL2, THRA, TIMM23B, TLE5, TMC5, TMC6, TMEM11, TMEM132A, TMEM141, TMEM145, TMEM14C, TMEM191B, TMEM212, TMEM42, TMEM65, TMEM8B, TNFRSF18, TNFRSF21, TNIP1, TNRC6B, TOM1, TOR4A, TPM4, TRAK1, TRAPPC6A, TRIB3, TRIM13, TRIM16, TRIM66, TRMT10A, TRPC6, TRPV1, TRPV3, TSC22D2, TSC22D3, TSPYL5, TTC27, TTLL11, TTLL3, TTPAL, TUBB6, TUBD1, TVP23C, TVP23C-CDRT4, TXNIP, TYMS, UBB, UBE2B, UBE2C, UBLCP1, UBP1, UBXN11, UGT8, UNC5B, USH2A, UVSSA, VDAC1, VGLL4, VIM, VPS13B, VPS29, VPS53, VWCE, WDR27, WDR44, WDR73, WNK2, XG, XKR9, XRRA1, YAP1, YARS1, YTHDF3, YY1, ZBTB4, ZBTB7B, ZDHHC18, ZFHX3, ZFP14, ZFP36L1, ZFP36L2, ZFP64, ZFP91, ZFYVE27, ZNF10, ZNF133, ZNF135, ZNF14, ZNF154, ZNF19, ZNF202, ZNF226, ZNF234, ZNF235, ZNF248, ZNF26, ZNF331, ZNF337, ZNF33A, ZNF33B, ZNF385C, ZNF468, ZNF469, ZNF497, ZNF513, ZNF517, ZNF518A, ZNF546, ZNF586, ZNF652, ZNF664, ZNF671, ZNF710, ZNF717, ZNF721, ZNF747, ZNF750, ZNF765, ZNF780B, ZNF816-ZNF321P, ZNF83, ZNF860, ZNF880, ZSCAN31, ZSCAN32, ZXDB
Column: aging-11-102572-s001..xlsx-Sheet1-GeneID
Caption: 2A. ERK1 knockdown significantly modulated 968 (188 downregulated and 780 upregulated) genes (Figure 2B). **Supplementary Table 1**

Genes (752): AAMDC, ABCC9, ABI1, ABL2, ACADS, ACER2, ACOX2, ACSL3, ADAM15, ADAMTS13, ADM2, AFF3, AFTPH, AGAP1, AIFM2, AKR1B1, ALOX15, ALS2CL, ALX3, AMIGO1, AMOT, AMOTL1, AMT, AMZ1, ANGEL2, ANKRD10, ANKRD11, ANLN, ANP32E, ANTKMT, AP5Z1, APC2, API5, APOL4, AQP1, ARAP1, ARFRP1, ARHGAP30, ARHGAP45, ARSB, ASCL2, ASNS, ASTN2, ATF7IP2, ATOX1, ATP11C, ATP2C1, ATP5MF, ATP5MG, ATPSCKMT, ATXN1, ATXN2L, AURKA, AUTS2, AVIL, BACE1, BAIAP2L2, BANF1, BBC3, BCAR1, BCL2L1, BCL6, BEST1, BEST4, BEX2, BICD2, BIRC3, BMP4, BMP8A, BMPR1B, BNIP3, BRCA1, BRD4, BRI3, BRPF1, BRWD1, BTBD18, BTBD9, BTRC, C10orf88, C16orf95, C18orf32, C1orf122, C1orf167, C4orf46, C6orf132, CABLES1, CACFD1, CACNA1F, CACNA1H, CALHM2, CAMK2B, CAMK2D, CAPN2, CARF, CATSPERG, CBFA2T3, CBLL1, CBS, CBX4, CBY1, CCDC120, CCDC138, CCDC144A, CCDC154, CCDC51, CCDC7, CCDC85A, CCDC90B, CCL2, CCL20, CCM2, CCT6B, CD164, CD44, CD5, CD72, CD8A, CDC25B, CDC25C, CDK14, CDK2, CDK2AP1, CDKN1A, CDKN2B, CDKN3, CEBPB, CEBPG, CFAP126, CFAP20, CFAP298, CGRRF1, CHAC1, CHCHD5, CHCHD7, CHRAC1, CHRND, CIT, CITED1, CIZ1, CKAP2, CLCN7, CLDN3, CLHC1, CLIP3, CLMN, CLMP, CLTRN, CMTM7, CNFN, COL5A1, COL6A2, COL7A1, COMMD3-BMI1, COMMD8, COX11, COX20, CPAMD8, CPEB2, CPSF6, CREB3L2, CREB3L4, CREBRF, CSTPP1, CTIF, CTPS2, CXCR5, CYP2E1, DCAKD, DDIT3, DDX28, DET1, DFFB, DGLUCY, DGUOK, DHRS12, DHX37, DLG2, DMAC2L, DNAAF2, DNAH1, DNAJB12, DNAJC18, DNAJC27, DNHD1, DNM1, DPY19L3, DSN1, DUX4, E2F7, ECI1, EID3, EIF2AK2, EIF3CL, EIF4E2, EIF4EBP2, ELK1, ELK4, ELOC, ELOVL6, EME1, EMILIN3, EPPK1, ERBB4, ERVH48-1, EXD3, EXO1, EXOSC9, FAM111B, FAM222B, FAR2, FBXL16, FBXL17, FBXO5, FLRT1, FMO4, FN1, FOXD4L5, FOXH1, FOXK1, FOXN3, FOXP1, FOXP2, FOXP3, FOXP4, FPGT, FREM2, GANAB, GAS6, GATA3, GATA6, GATAD2A, GDF15, GGACT, GINS2, GLRX3, GMNN, GNG10, GNG7, GOLGA3, GOLGA8B, GPCPD1, GPER1, GPM6B, GPR132, GPRASP2, GPT2, GRB10, GRIN1, GSE1, GSG1, GTF2A2, H2BC9, H3C7, H4C4, HAUS8, HEATR4, HELQ, HERPUD1, HLF, HMMR, HNRNPH1, HNRNPR, HOXC4, HOXC8, HR, HSD17B14, HSF4, HSPA6, IDI2, IFI44, IFIT1, IFIT3, IFITM1, IFITM2, IFITM3, IFT27, IKZF2, IL15, IL17RC, IL18, IL1RAP, IQCN, IRS2, IRX2, ISG15, ISY1-RAB43, JDP2, JKAMP, JMY, JPH3, KANK3, KANSL3, KAZN, KCNAB1, KCNC3, KCNE4, KCNF1, KCNIP2, KCNQ4, KDM6B, KIAA0825, KIF23, KIFC3, KLHDC10, KLK8, KLRD1, KMT2D, KNDC1, KPNA2, KRCC1, KRT86, L3MBTL1, LDHA, LEF1, LHFPL5, LHFPL6, LIMK2, LIMS2, LINGO3, LOX, LOXL1, LPP, LPXN, LRG1, LRP8, LRRC4, LRRC46, LRRC75A, LRRC8D, LSM3, LTBP2, LYRM9, MAB21L2, MACC1, MAML2, MAN2C1, MAP3K10, MAP3K15, MAP4K3, MAP7D1, MAPK3, MAPK7, MARCKS, MATCAP2, MBD6, MBP, MC1R, MCC, MCCC1, MCRIP1, MDM4, MED6, MEF2D, MEIOB, MEIS2, MELK, MET, METTL21A, METTL26, MEX3D, MFSD2A, MGAT4B, MGME1, MGP, MGST2, MICAL3, MIER1, MNMIP1, MNT, MOB2, MORF4L1, MPST, MPV17, MRFAP1, MROH1, MSRB3, MTHFD1L, MTHFSD, MTMR7, MUC1, MVB12B, MVP, MX1, MXRA7, MYCBP, MYCL, MYO15B, NAA30, NABP1, NANOS1, NASP, NCEH1, NCOR2, NDUFS6, NEK6, NFAT5, NFE2L3, NFIC, NFIX, NHLRC1, NHLRC3, NHSL3, NIBAN2, NINL, NIPA2, NKPD1, NKX3-1, NLRC3, NLRP1, NME1-NME2, NOLC1, NOXO1, NPHP1, NPIPB11, NPIPB3, NPIPB4, NPIPB5, NPIPB9, NR2E3, NUPR1, NUSAP1, NUTM2A, NUTM2B, NUTM2D, NUTM2G, OAS1, OAS2, OAS3, OBSCN, ODF2L, OGFOD3, OPHN1, OPLAH, ORC1, ORC4, P2RY11, PABIR1, PAFAH1B2, PAQR4, PAQR6, PARP15, PARP9, PCDHA2, PCDHA7, PCDHB11, PCDHGA8, PCDHGB2, PCDHGB6, PCDHGC4, PCDHGC5, PCK2, PCLAF, PCLO, PCP4, PDZRN3, PEAK3, PER3, PET117, PFKFB2, PFN1, PFN2, PGM1, PHACTR2, PHF14, PHF3, PHKG1, PIK3R3, PITX1, PKP4, PLA2G12A, PLCE1, PLEC, PLEKHG4, PLIN5, PLXNC1, PMF1-BGLAP, PNPLA7, POC5, POLE3, POLR2K, POM121, PPARGC1B, PPIL6, PPP1R9A, PPP2R1B, PPP4R3C, PRELID2, PREX1, PRICKLE2, PRIM1, PRMT2, PROB1, PROX2, PRSS12, PRSS23, PSAT1, PTAFR, PTBP3, PTGER3, PTGR2, PTPN21, PUS1, PVRIG, PWWP2B, RABEP2, RABL2B, RAC3, RADX, RANBP3, RAP1A, RAPH1, RARG, RASGRP1, RBAK, RCAN1, REEP3, RFTN1, RGPD8, RHNO1, RIN2, RIOX2, RIPK2, RNF112, RNF224, RORC, RPAIN, RPL28, RPL9, RPS21, RPS28, RRAGB, RREB1, RTN4, RWDD1, S100A11, S100A8, SAMD4A, SCHIP1, SCNN1D, SCX, SDC1, SEC31A, SERPINF1, SESN2, SESTD1, SETBP1, SEZ6L2, SFPQ, SGO1, SH3BP2, SHANK2, SHISA9, SHTN1, SKI, SLAMF9, SLC25A39, SLC26A6, SLC29A1, SLC33A1, SLC37A2, SLC39A11, SLC39A14, SLC39A4, SLC4A11, SLC4A5, SLC6A9, SLC7A1, SLC7A11, SLC9A4, SLIT2, SLPI, SMAD7, SMARCA4, SMC2, SMC4, SMIM5, SNCG, SNRPD1, SNX21, SORBS2, SOX9, SPATA17, SPATA31G1, SPATA31H1, SPATC1, SPDYE1, SPDYE2B, SPDYE3, SPDYE5, SPDYE6, SPDYE8, SPIN2A, SPRN, SREK1, SRSF8, SSBP4, STARD13, STEAP3, STIL, STK17A, STK40, STMN3, STON1, SULF1, SUMO1, SUSD4, SYN1, SYNC, SYT15, SYTL3, TAX1BP3, TBC1D19, TBC1D32, TBL1X, TCEA1, TCEANC, TCF3, TCF7L1, TCF7L2, TECPR2, TEKT4, TENM1, TESMIN, TEX19, TFAP2A, TGOLN2, THBS3, THNSL2, THRA, TIMM23B, TLE5, TMC5, TMC6, TMEM11, TMEM132A, TMEM141, TMEM145, TMEM14C, TMEM191B, TMEM212, TMEM42, TMEM65, TMEM8B, TNFRSF18, TNFRSF21, TNIP1, TNRC6B, TOM1, TOR4A, TPM4, TRAK1, TRAPPC6A, TRIB3, TRIM13, TRIM16, TRIM66, TRMT10A, TRPC6, TRPV1, TRPV3, TSC22D2, TSC22D3, TSPYL5, TTC27, TTLL11, TTLL3, TTPAL, TUBB6, TUBD1, TVP23C-CDRT4, TXNIP, TYMS, UBB, UBE2B, UBE2C, UBLCP1, UBP1, UBXN11, UGT8, UNC5B, USH2A, UVSSA, VDAC1, VGLL4, VIM, VPS13B, VPS29, VPS53, VWCE, WDR27, WDR44, WDR73, WNK2, XG, XKR9, XRRA1, YAP1, YARS1, YTHDF3, YY1, ZBTB4, ZBTB7B, ZDHHC18, ZFHX3, ZFP14, ZFP36L1, ZFP36L2, ZFP64, ZFYVE27, ZNF10, ZNF133, ZNF135, ZNF14, ZNF154, ZNF19, ZNF202, ZNF226, ZNF234, ZNF235, ZNF248, ZNF26, ZNF331, ZNF337, ZNF33A, ZNF33B, ZNF385C, ZNF468, ZNF469, ZNF497, ZNF513, ZNF517, ZNF518A, ZNF546, ZNF586, ZNF652, ZNF664, ZNF671, ZNF710, ZNF717, ZNF721, ZNF747, ZNF750, ZNF765, ZNF780B, ZNF816-ZNF321P, ZNF83, ZNF860, ZNF880, ZSCAN31, ZSCAN32, ZXDB
Column: aging-11-102572-s001..xlsx-Sheet1-GeneName
Caption: 2A. ERK1 knockdown significantly modulated 968 (188 downregulated and 780 upregulated) genes (Figure 2B). **Supplementary Table 1**

Paper: PMC6949071
